Source: Rummagene, which extracts columns of genes from supplementary tables. Genes are given as human symbols even where the study used another organism, and not in the table's order.

Genes (40): BEX2, BEX4, CA5B, CD40LG, CFP, EIF1AX, EIF2S3, ELF4, G6PD, GPR174, GPR34, GPRASP1, ITM2A, MPP1, MSN, NKRF, OTUD5, PRKX, PRPS1, RBBP7, RBMX, REPS2, RPL10, RPS4X, SAT1, SCML1, SEPTIN6, SH2D1A, SLC38A5, SPIN2A, TAF9B, TCEAL8, TFE3, TLR8, UBA1, VMA21, VSIG1, WAS, WDR13, WWC3
Column: v1.xml-Table_2-RNA

Paper: PMC7138464
